Paper: PMC13227812
Source: Rummagene, which extracts columns of genes from supplementary tables. Genes are given as human symbols even where the study used another organism, and not in the table's order.

Column: 41065_2026_663_MOESM4_ESM.xlsx-diff-logFC
Genes (1355): A2M AAMDC AASS ABCA6 ACADL ACADVL ACAP1 ACAT1 ACOT13 ACTA1 ACTC1 ACTG2 ACTN4 ACTRT3 ACVRL1 ADA ADAM19 ADAM8 ADAMTS8 ADAMTSL2 ADCY7 ADCY9 ADD3 ADGRA2 ADGRG5 ADGRL2 ADH1A ADH1B ADI1 ADIRF ADM2 ADORA2A ADORA3 ADPGK ADRA1B ADRA2A AEBP1 AKAP1 AKAP12 AKAP17A AKAP8L AKNA AKR1C3 ALCAM ALDH18A1 ALDH1A3 ALDH1B1 ALDH1L1 ALDH3A2 ALDH6A1 ALOX15B ALPK2 ALPL AMPD1 ANKRD1 ANKRD28 ANKRD35 ANKRD36B ANO1 ANPEP ANXA2R AOC3 AOPEP AP1G1 AP1G2 APBB1IP APLNR APOB APOBEC3G ARHGAP10 ARHGAP15 ARHGAP30 ARHGAP33 ARHGAP4 ARHGAP9 ARHGEF17 ARHGEF6 ARID3A ARID3B ARL16 ARMCX4 ARMH1 ARRDC5 ASB2 ASS1 ASTE1 ATF3 ATG14 ATL1 ATL3 ATOH8 ATOSA ATOSB ATP13A1 ATP1A2 ATP5PF AVEN AZIN2 B3GNT8 BACE2 BAMBI BANK1 BBX BCL11A BEX5 BFAR BHLHE22 BHLHE40 BIRC3 BLCAP BLK BLVRA BMP6 BTC BTG2 BTN3A1 BTN3A2 BTN3A3 C10orf88 C12orf43 C12orf57 C12orf75 C2CD4B C3 C3orf70 C5orf46 C6orf47 CAAP1 CADM4 CALHM5 CALU CAMK1G CAP2 CAPN15 CAPN2 CAPRIN2 CARD11 CBLN4 CBS CBX4 CCDC102A CCDC107 CCDC126 CCDC191 CCDC25 CCDC71 CCDC8 CCDC9B CCL2 CCL21 CCL3 CCL3L3 CCL8 CCNL1 CCR7 CCT4 CCT5 CD151 CD163L1 CD19 CD1C CD2 CD22 CD24 CD247 CD37 CD38 CD3D CD3E CD4 CD44 CD48 CD5 CD52 CD55 CD6 CD69 CD7 CD74 CD79A CD79B CD83 CD8A CD9 CD96 CDA CDC34 CDH13 CDH2 CDH3 CDH5 CDK12 CDK14 CDKN2AIP CDS2 CEMIP CENPV CEP70 CERCAM CES1 CFDP1 CH25H CHCHD1 CHCHD6 CHD7 CHMP1B CHMP4C CHSY3 CINP CITED4 CKMT2 CKS1B CLDN12 CLDN23 CLEC11A CLK1 CLMP CMTM6 CNIH4 CNN1 CNR1 CNST CNTRL COL13A1 COL1A1 COL1A2 COL3A1 COL8A1 COMP COPG1 COPG2 COPRS COQ8B CORO1A CORO7 COX14 COX17 COX5B COX6B1 COX7A1 COX7A2 CPED1 CPLX1 CPT1B CR2 CRABP2 CRACR2B CRAMP1 CRIM1 CRISPLD2 CRLF3 CRNKL1 CROT CRYAB CRYBG1 CSDC2 CSF3R CSPG4 CSRP1 CSRP2 CST6 CST7 CTLA4 CTPS1 CTSG CTSZ CX3CR1 CXCL1 CXCL12 CXCL13 CXCL2 CXCL5 CXCL8 CXCR4 CXCR5 CYB5D1 CYGB CYP4F11 CYP4X1 CYSLTR1 CYTH1 CYTH4 DAAM2 DACT3 DAPK1 DAXX DBT DCANP1 DCHS1 DDX60 DEF6 DEGS1 DENND1C DENND3 DENND4C DENND6B DGLUCY DHCR24 DIAPH1 DLG5 DLL1 DLST DMAC1 DMXL2 DNAAF2 DNAH1 DNAJC19 DNM3 DOCK2 DOCK8 DOK4 DOLK DPEP2 DSEL DSTN DUSP2 DUSP26 DUSP3 DUSP5 DVL3 DYNLL2 DYSF E2F2 E2F5 ECHDC3 ECI1 EDEM1 EDN1 EDNRA EEPD1 EFHD1 EGR1 EGR2 EGR3 EID1 EIF4B EIF5 ELF4 ELK1 ELL ELOB EMC1 EMC6 ENC1 ENDOG ENDOV ENPP5 ENTPD1 EPB41L2 EPB41L3 EPHB6 EPSTI1 ERLIN1 ETS1 ETV3 EVA1C EVI5 EXOG EXOSC4 EXOSC5 F13A1 F8A1 FABP3 FAH FAM110B FAM133A FAM161A FAM174B FAM181B FAM204A FAM216A FAM217B FAM241B FAM50B FANCE FANCG FAP FAT3 FBXL12 FCER1A FCGR3B FCHO2 FCMR FCN1 FCN3 FCRL2 FCRL5 FCRLA FCRLB FDCSP FERMT2 FGD3 FGFRL1 FGGY FHL1 FHL3 FHL5 FIBIN FICD FIGNL2 FKBP10 FKBP11 FKBP5 FLNC FLRT2 FMO1 FNBP4 FNDC1 FOS FOSB FOXC1 FOXD1 FOXD2 FRK FRZB FXR2 FYCO1 FYN FZD2 G0S2 GAB3 GADD45GIP1 GALM GALNT15 GALNT6 GANAB GAPT GBP4 GBP5 GCAT GCHFR GDF15 GEM GET3 GFI1 GFPT2 GJB2 GK2 GK5 GLDN GLIPR1 GLRX GM2A GMDS GNA11 GNB4 GNG12 GNG2 GNG7 GON7 GPD1L GPR132 GPR183 GPR68 GPRC5C GPX3 GREM1 GRIA2 GRK5 GSDMB GSTM2 GSTO2 GZMA GZMB GZMH GZMK H2AJ H2BC11 HACD1 HADH HBA2 HBB HBD HBEGF HBG1 HBG2 HCLS1 HCST HDC HDHD2 HELZ2 HERC1 HERPUD1 HES6 HEY2 HIC2 HIF1A HIVEP1 HMCN1 HNRNPA2B1 HNRNPH1 HOGA1 HOXA4 HOXB7 HOXB8 HOXC8 HOXC9 HOXD12 HPF1 HPS6 HRCT1 HSH2D HSPA2 HSPB2 HSPB7 HSPB8 ICAM3 ICMT ICOS ID1 IER3 IER5L IFI16 IFNA8 IFT25 IFTAP IGFBP2 IGFBP4 IGFBP6 IGFLR1 IKBKE IL10RA IL13RA2 IL17B IL18RAP IL1B IL2RB IL2RG IL32 IL4R IL6 IMMP2L INKA1 INMT INPP5A INPP5D INSIG1 IQCN IRAG2 IRF2BP1 IRF4 IRF7 IRF8 ISG20 ITGA1 ITGA10 ITGA11 ITGA5 ITGA7 ITGA8 ITGAL ITGAM ITGB7 ITIH4 ITK ITPK1 ITPR3 ITPRID2 IVNS1ABP JAG1 JAK1 JAML JCHAIN JMJD1C JPH2 JUNB KCNA5 KCNK15 KCNK17 KCNK3 KCNMB1 KCTD10 KCTD20 KDM5D KDM6B KGD4 KHDRBS3 KHNYN KIAA0513 KIAA1217 KLF15 KLF2 KLHL3 KLHL30 KLHL42 KLHL6 KLHL9 KLK1 KLRB1 KNTC1 KPNA4 KRT7 KRT75 LACTB2 LAG3 LAMA4 LAMB2 LAMP3 LAMP5 LARP6 LAT2 LAX1 LCN6 LCP1 LCP2 LDOC1 LEF1 LEFTY2 LENG8 LEPROT LGALS3BP LIG1 LIMA1 LIMCH1 LIME1 LIMS2 LLGL1 LLPH LMCD1 LMO7 LMOD1 LONP2 LPCAT3 LPP LPXN LRCH4 LRP1 LRP10 LRPAP1 LRRC15 LRRC47 LRRC57 LRRC8A LRRC8C LRTOMT LSM7 LTA LTB LTBR LUM LURAP1 LY9 MAFA MAGOH MAN1A1 MAN2B1 MAN2B2 MAN2C1 MANBAL MANSC1 MAOA MAP1B MAP3K5 MAP3K6 MAP3K7CL MAP4K1 MAP9 MAPK4 MAPK8IP3 MARCKS MARCKSL1 MARK3 MAST2 MBD1 MCAM MCM5 MCOLN2 MCRIP2 MED1 MED11 MED28 MEF2C METTL2A MFGE8 MFHAS1 MFSD11 MGP MGST3 MICOS13 MIMS2 MINDY2 MMP11 MMP14 MMP9 MNDA MOB3A MOXD1 MPPED2 MRAP2 MRAS MRPL12 MRPL16 MRPL19 MRPL27 MRPL33 MRPL38 MRPL54 MRPL58 MRPS16 MRPS17 MRPS28 MT1A MT1E MT1M MT1X MTFR1 MTHFD1 MTHFD2 MTLN MTMR11 MTRFR MX2 MXD1 MXRA5 MYB MYDGF MYH10 MYH11 MYO1F MYO1G MYO9A MYOM1 MYOT MYOZ1 MZB1 NAA38 NAB2 NABP2 NAGLU NANS NAV2 NBEAL2 NBPF10 NBPF9 NCF1 NCF4 NCOA7 NCOR1 NCS1 NDE1 NDFIP1 NDNF NDUFAF2 NDUFB10 NDUFB6 NDUFS5 NECTIN3 NELL2 NENF NEXN NFATC1 NFIA NFKBIZ NFXL1 NHP2 NIBAN1 NIBAN3 NKD1 NKG7 NKIRAS1 NKTR NKX3-2 NLGN1 NLRC5 NLRP3 NNMT NOTCH3 NPAS2 NPDC1 NPIPB13 NPNT NPR2 NPTX2 NQO2 NR2F1 NR2F6 NR4A2 NRBP1 NSMF NTF3 NTN1 NTRK3 NUDT2 NUP210 NUPR1 NXF1 NXPH3 OAF OGN OGT OLFML2A OS9 OSBPL10 OSBPL3 OSM OSTM1 OVGP1 P2RY10 P2RY8 PACSIN1 PACSIN3 PADI4 PAFAH1B3 PAFAH2 PAK1IP1 PALLD PAPLN PARP14 PARP8 PARVA PARVG PASK PATL2 PBX4 PCDH20 PCDH7 PCDHB12 PCDHB4 PCED1B PCGF1 PCNX1 PCOLCE2 PCP4 PCYOX1 PDE3A PDE4B PDE8B PDGFA PDGFC PDIA6 PDK3 PDLIM3 PEBP1 PEG3 PELI1 PELI3 PERP PEX11A PFDN6 PFKFB3 PGAP4 PGGHG PGM5 PHB1 PHF23 PHGDH PHLDA1 PHYKPL PIAS1 PID1 PIGM PIGX PIK3CD PIM1 PIM2 PKD1 PKD2 PLAC8 PLAGL2 PLAU PLBD2 PLCB2 PLCE1 PLCG2 PLCH2 PLD5 PLEK PLEKHG3 PLEKHG4 PLEKHH3 PLN PLP2 PLPP7 PLSCR1 PLXNB1 PMM1 PNISR PNMA8A PNOC PNP PNPLA7 POLDIP2 POLG POLM POLR2C POLR2I POLR2J3 POLR3F POP7 POU2AF1 PPP1R12C PPP1R14A PPP1R15A PPP1R16B PPP1R18 PPP1R26 PPP1R3C PPP1R3F PRAG1 PRDM1 PRF1 PRICKLE1 PRKAB1 PRKCB PRKCQ PRKD2 PRKX PRMT5 PRND PROCR PROK2 PROM1 PRPF3 PRPS2 PRR3 PRRC2C PRRT1 PRRT3 PRRX2 PRUNE2 PSD4 PSMA2 PSMC5 PSORS1C1 PTCHD1 PTDSS2 PTGDS PTGER4 PTGIR PTGR3 PTGS2 PTH1R PTN PTPN13 PTPN22 PTPN3 PTPN4 PTPRCAP PTPRE PTPRG PTTG2 PUS3 PVRIG PYGB QPRT RAB11FIP3 RAB17 RAB30 RAB33B RAB34 RAB3IP RAB5C RAB7B RAB9B RABGAP1 RABGEF1 RAC2 RALB RAMP1 RAPGEF4 RARRES2 RASAL3 RASD2 RASGRP1 RASL11A RASL12 RAVER2 RAX2 RB1 RBM5 RBP1 RBPMS2 RCAN2 RCSD1 REC8 REEP2 RELB RER1 RGS1 RGS11 RGS16 RGS18 RGS2 RGS5 RHOBTB3 RIC8B RIMS3 RIOX1 RIPOR2 RLIG1 RMI2 RNASEH1 RNF144A RNF150 RNF170 RNF19B ROBO3 ROCK1 ROR1 RPL10A RPL21 RPL23A RPL24 RPL26 RPL31 RPL35A RPL39 RPL41 RPS17 RPS21 RPS24 RPS25 RRAGC RRAGD RRAS2 RUBCNL RUNX3 RUSC2 RYR2 S100A3 S100A4 S1PR3 SAC3D1 SAMD4B SAMD9L SAMSN1 SAP25 SAP30 SATB1 SBSPON SCAMP5 SCARA3 SCG2 SCO2 SCRG1 SCUBE3 SDC2 SDC4 SDCBP SEC14L1 SEL1L3 SELE SELENOM SELL SEM1 SEMA4A SEMA4D SEMA6A SEPTIN6 SERGEF SERP2 SERPINA3 SERPINE2 SETD6 SETX SFRP1 SFRP2 SFRP4 SGCA SGCD SGCG SGSM2 SGSM3 SGTA SH2B1 SH2B3 SH2D1A SH3GLB2 SH3RF2 SHANK3 SHC4 SHKBP1 SHROOM3 SIDT1 SIGMAR1 SIK1 SINHCAF SIVA1 SKAP1 SKIC3 SLAMF1 SLAMF6 SLC12A4 SLC12A8 SLC14A1 SLC1A3 SLC20A2 SLC22A23 SLC24A3 SLC25A4 SLC27A5 SLC2A14 SLC2A3 SLC31A1 SLC35D4 SLC35F6 SLC36A4 SLC38A2 SLC39A14 SLC41A1 SLC45A1 SLC46A3 SLC47A1 SLC6A8 SLC7A5 SLIRP SLMAP SMAD6 SMAD9 SMAP2 SMARCD3 SMG1 SMG8 SMOC2 SMTN SNAPIN SNCG SNF8 SNIP1 SNTA1 SNTB2 SNX30 SOCS1 SOCS3 SORT1 SOST SP140 SPATA20 SPEG SPIB SPIN4 SPINK1 SPINT2 SPOCK2 SPON1 SPR SPSB2 SPTBN1 SPTSSA SRPK3 SRPRA SSH2 STAC STAC2 STAMBPL1 STAP1 STARD10 STARD8 STAT4 STING1 STK10 STK17B STK38L STMN2 STOML1 STX8 SUN2 SYDE1 SYNC SYTL1 TAF1L TAGAP TAMALIN TAOK1 TASP1 TBC1D10C TBC1D4 TBL1X TBX19 TBX2 TC2N TCEA3 TCEAL2 TCEAL4 TCEAL8 TCF3 TCF7L1 TDO2 TDRD10 TEAD3 TENM3 TENT4B TENT5B TENT5C TEPSIN TERF2IP TGFB1I1 TGM2 THAP10 THBS1 THBS4 THUMPD2 THY1 TIGD7 TIMD4 TIMM44 TIMM8A TIMP3 TIMP4 TIPE3 TLCD5 TLE1 TM7SF2 TMBIM1 TMC6 TMED1 TMEM11 TMEM119 TMEM120A TMEM123 TMEM131L TMEM144 TMEM154 TMEM176A TMEM200A TMEM238 TMEM263 TMEM47 TMEM71 TMEM94 TMIGD3 TMOD1 TMSB15B TNF TNFAIP2 TNFAIP3 TNFRSF13B TNFRSF25 TNFRSF4 TNFSF13B TNS1 TOMM22 TOP6BL TP53INP1 TP53INP2 TPM2 TPSAB1 TRA2A TRABD TRAF3IP3 TRAK2 TRANK1 TRAPPC14 TRIAP1 TRIB1 TRIB3 TRIL TRIM22 TRIM26 TRIM32 TRIM36 TRMU TRPC1 TSLIG2 TSPAN13 TSPAN2 TSPAN32 TTC33 TTI2 TTLL7 TUBB1 TUBB3 TUSC1 TUT7 TWSG1 TXN TYK2 TYW2 U2SURP UBA7 UBD UBE2D4 UBFD1 UBR4 UCHL3 UCP2 UFSP2 UGGT2 UHRF2 ULK3 UQCRB UQCRC1 UQCRH USB1 USF1 USP13 USP18 USP34 UTRN VANGL2 VASH1 VCAM1 VEGFC VIPAS39 VPREB3 VPS35L VPS39 VPS52 WARS2 WAS WASF3 WDR25 WDR26 WDR27 WDR37 WDR45B WDR55 WDR86 WFDC1 WFS1 WRAP53 WSB2 WWC3 XBP1 YIPF6 YPEL3 ZBED3 ZBP1 ZBTB16 ZBTB3 ZBTB40 ZBTB47 ZBTB9 ZC3H12A ZCCHC8 ZDHHC18 ZFC3H1 ZFHX3 ZFP36 ZFP36L2 ZFP42 ZFR ZHX3 ZNF12 ZNF223 ZNF25 ZNF296 ZNF343 ZNF35 ZNF358 ZNF385D ZNF416 ZNF426 ZNF503 ZNF526 ZNF532 ZNF540 ZNF649 ZNF689 ZNF696 ZNF77 ZNF791 ZNHIT1 ZPR1 ZW10

Column: 41065_2026_663_MOESM6_ESM.xlsx-down-logFC
Genes (729): A2M AAMDC AASS ACADL ACAT1 ACOT13 ACTA1 ACTC1 ACTG2 ACTN4 ACTRT3 ACVRL1 ADAMTS8 ADCY9 ADGRL2 ADH1A ADH1B ADI1 ADIRF ADORA3 ADRA1B AEBP1 AKAP1 AKAP8L AKR1C3 ALCAM ALDH18A1 ALDH1B1 ALDH1L1 ALDH3A2 ALDH6A1 ALOX15B ANKRD1 ANKRD35 ANO1 AOC3 AOPEP APOB ARHGAP10 ARHGEF17 ARL16 ASB2 ASS1 ASTE1 ATG14 ATL1 ATL3 ATOH8 ATOSB ATP1A2 ATP5PF AVEN B3GNT8 BACE2 BAMBI BBX BEX5 BFAR BLCAP BLVRA BTC C10orf88 C12orf43 C12orf57 C12orf75 C3orf70 C5orf46 C6orf47 CAAP1 CADM4 CALHM5 CALU CAP2 CAPN2 CBS CCDC102A CCDC107 CCDC126 CCDC25 CCDC71 CCDC8 CCDC9B CCT4 CCT5 CD151 CD9 CDC34 CDH13 CDH2 CDS2 CENPV CEP70 CES1 CFDP1 CHCHD1 CHCHD6 CHMP4C CHSY3 CINP CITED4 CKMT2 CKS1B CLDN12 CLDN23 CLMP CNIH4 CNN1 CNR1 CNST COL13A1 COL8A1 COPG2 COPRS COQ8B COX14 COX17 COX5B COX6B1 COX7A1 COX7A2 CPED1 CRIM1 CRNKL1 CROT CRYAB CSDC2 CSPG4 CSRP1 CSRP2 CST6 CTPS1 CTSZ CYP4F11 CYP4X1 DACT3 DBT DCHS1 DEGS1 DENND4C DHCR24 DLG5 DLST DMAC1 DNAAF2 DNAJC19 DOK4 DOLK DSEL DSTN DUSP26 DUSP3 DYNLL2 ECHDC3 ECI1 EDN1 EDNRA EEPD1 EFHD1 EID1 ELK1 ELOB EMC1 EMC6 ENDOG ENDOV ENPP5 EPHB6 ERLIN1 EVA1C EXOSC4 EXOSC5 FABP3 FAH FAM110B FAM133A FAM161A FAM174B FAM181B FAM204A FAM216A FAM217B FAM241B FAM50B FANCE FAT3 FBXL12 FCHO2 FCN3 FERMT2 FGFRL1 FGGY FHL1 FHL3 FHL5 FIBIN FICD FKBP10 FKBP5 FLNC FOXC1 FOXD1 FOXD2 FRK FRZB FXR2 FYCO1 FZD2 GADD45GIP1 GALM GALNT15 GALNT6 GANAB GCAT GCHFR GDF15 GET3 GK5 GLDN GLIPR1 GLRX GMDS GNA11 GNB4 GNG12 GON7 GPD1L GPRC5C GPX3 GRIA2 GRK5 GSTO2 H2AJ HACD1 HADH HDHD2 HES6 HEY2 HMCN1 HOGA1 HOXA4 HOXB7 HOXB8 HOXC8 HOXC9 HPF1 HPS6 HRCT1 HSPA2 HSPB2 HSPB7 HSPB8 ICMT ID1 IER5L IFT25 IFTAP IGFBP2 IGFBP6 IL13RA2 IL17B IMMP2L INKA1 INMT INPP5A IRF2BP1 ITGA1 ITGA10 ITGA11 ITGA5 ITGA7 ITGA8 ITIH4 ITPK1 JAG1 JPH2 KCNA5 KCNK15 KCNK17 KCNK3 KCNMB1 KCTD10 KCTD20 KGD4 KHDRBS3 KLF15 KLHL30 KLHL42 KLHL9 KLK1 KPNA4 KRT7 KRT75 LACTB2 LAMB2 LARP6 LCN6 LDOC1 LEFTY2 LEPROT LIMCH1 LIMS2 LLGL1 LLPH LMCD1 LMO7 LMOD1 LONP2 LPCAT3 LPP LRP1 LRP10 LRPAP1 LRRC47 LRRC57 LRRC8A LRTOMT LSM7 LTBR LURAP1 MAGOH MAN2B2 MANBAL MANSC1 MAOA MAP1B MAP3K5 MAP3K6 MAP3K7CL MAP9 MAPK4 MAST2 MCAM MCRIP2 MED1 MED11 MED28 MEF2C METTL2A MFGE8 MFHAS1 MFSD11 MGP MGST3 MICOS13 MIMS2 MINDY2 MMP14 MPPED2 MRAP2 MRPL12 MRPL16 MRPL19 MRPL27 MRPL33 MRPL38 MRPL54 MRPL58 MRPS16 MRPS17 MRPS28 MT1A MT1E MT1M MT1X MTFR1 MTHFD1 MTHFD2 MTLN MTMR11 MTRFR MYDGF MYH10 MYH11 MYO9A MYOM1 MYOT MYOZ1 NAA38 NAB2 NABP2 NAGLU NANS NAV2 NBPF10 NBPF9 NCS1 NDFIP1 NDNF NDUFAF2 NDUFB10 NDUFB6 NDUFS5 NECTIN3 NENF NEXN NFIA NFXL1 NHP2 NIBAN1 NKD1 NKIRAS1 NLGN1 NNMT NOTCH3 NPAS2 NPNT NPR2 NPTX2 NQO2 NR2F6 NRBP1 NSMF NTF3 NTN1 NTRK3 NUDT2 NUPR1 NXPH3 OGN OSTM1 PACSIN3 PAFAH2 PAK1IP1 PALLD PARP8 PARVA PCDH20 PCDH7 PCDHB12 PCDHB4 PCGF1 PCOLCE2 PCP4 PCYOX1 PDE3A PDE8B PDGFA PDGFC PDK3 PDLIM3 PEBP1 PEG3 PELI3 PERP PEX11A PFDN6 PGAP4 PGM5 PHB1 PHF23 PHGDH PIAS1 PID1 PIGM PIGX PKD1 PKD2 PLBD2 PLCE1 PLD5 PLEKHG3 PLEKHH3 PLN PLP2 PLPP7 PLXNB1 PMM1 PNMA8A POLDIP2 POLR2C POLR2I POLR2J3 POLR3F POP7 PPP1R12C PPP1R14A PPP1R26 PPP1R3C PPP1R3F PRKAB1 PRMT5 PROCR PROM1 PRPS2 PRR3 PRRT1 PRRT3 PRRX2 PRUNE2 PSMA2 PSMC5 PTCHD1 PTDSS2 PTGIR PTGR3 PTH1R PTPN3 PTPRG PUS3 PYGB RAB11FIP3 RAB17 RAB33B RAB34 RAB5C RAB9B RABGAP1 RAMP1 RASD2 RASL11A RASL12 RAVER2 RBP1 RBPMS2 RCAN2 REEP2 RER1 RGS5 RHOBTB3 RIC8B RIMS3 RIOX1 RLIG1 RNASEH1 RNF150 RNF170 ROCK1 ROR1 RPL10A RPL21 RPL23A RPL24 RPL26 RPL31 RPL35A RPL39 RPL41 RPS17 RPS21 RPS24 RPS25 RRAGC RRAGD RUSC2 RYR2 S100A3 S100A4 S1PR3 SAC3D1 SAMD4B SAP30 SBSPON SCARA3 SCRG1 SCUBE3 SDC2 SDC4 SELENOM SEM1 SERGEF SERP2 SERPINA3 SETD6 SGCA SGCD SGCG SGTA SH3RF2 SHC4 SHROOM3 SIGMAR1 SIVA1 SKIC3 SLC12A4 SLC14A1 SLC1A3 SLC20A2 SLC24A3 SLC25A4 SLC27A5 SLC31A1 SLC35D4 SLC35F6 SLC36A4 SLC38A2 SLC39A14 SLC41A1 SLC45A1 SLC47A1 SLC6A8 SLIRP SLMAP SMAD6 SMAD9 SMARCD3 SMG8 SMOC2 SMTN SNAPIN SNCG SNF8 SNIP1 SNTA1 SNTB2 SORT1 SOST SPEG SPIN4 SPINK1 SPINT2 SPR SPSB2 SPTSSA SRPK3 STAC STAC2 STARD10 STARD8 STK38L STOML1 STX8 SUN2 SYDE1 SYNC TAOK1 TASP1 TBL1X TBX2 TC2N TCEA3 TCEAL2 TCEAL4 TCEAL8 TCF7L1 TEAD3 TENT4B TENT5B TGFB1I1 TGM2 THAP10 THUMPD2 TIGD7 TIMM44 TIMM8A TIMP4 TIPE3 TLCD5 TLE1 TMBIM1 TMED1 TMEM11 TMEM120A TMEM144 TMEM263 TMEM47 TMIGD3 TMOD1 TMSB15B TNS1 TOMM22 TPM2 TRAK2 TRIAP1 TRIB3 TRIM32 TRIM36 TRMU TRPC1 TSLIG2 TSPAN2 TTC33 TTI2 TTLL7 TUSC1 TUT7 TWSG1 TXN TYW2 UBE2D4 UBFD1 UCHL3 UFSP2 UGGT2 UQCRB UQCRC1 UQCRH USB1 USF1 USP13 USP18 VPS35L WARS2 WASF3 WDR25 WDR55 WFDC1 WFS1 WRAP53 WSB2 YIPF6 ZBED3 ZBTB16 ZBTB3 ZBTB40 ZBTB47 ZBTB9 ZFHX3 ZFR ZHX3 ZNF12 ZNF25 ZNF343 ZNF35 ZNF358 ZNF385D ZNF416 ZNF426 ZNF503 ZNF526 ZNF532 ZNF540 ZNF649 ZNF689 ZNF696 ZNF77 ZNF791 ZNHIT1 ZPR1 ZW10
